Source: Rummagene, which extracts columns of genes from supplementary tables. Genes are given as human symbols even where the study used another organism, and not in the table's order.

Genes (8): MTMR2 ARAP2 CHST2 PELI2 LBR CD82 NRXN3 CNGB1
Column: 1471-2350-11-122.nxml--Unnamed_11
Caption: For replication Stage 1, a subset of 1378 of the 17**2**  SNPs that replicated in 2 of 3 independent populationsNearest RefSeq Gene(s)CHST2TRAF3ILBRMTMR2EPB41LCNGB1NRXN3CD82CENTD1PELI2

Paper: PMC2927535
